Paper: PMC8720664
Source: Rummagene, which extracts columns of genes from supplementary tables. Genes are given as human symbols even where the study used another organism, and not in the table's order.

Column: main.nxml--Gene_Symbol
Caption: these 10 genes. The functions and coefficients of these 10 genes were shown in **Table 1**  Functions of genes in the prognostic gene signatureMPV17AGPSLDHATRIM37PRDX1ACSL6PECRACAT1MTARC2ATAD1
Genes (10): ACAT1, TRIM37, PRDX1, ACSL6, MPV17, MTARC2, LDHA, AGPS, ATAD1, PECR

Column: mmc1.docx-0-Gene_symbol
Caption: Multimedia component 1
Genes (111): NUDT7, ABCD1, GNPAT, DHRS4, ACOX1, DDO, PECR, DNM1L, EPHX2, RHOC, GRHPR, FAR1, MDH1, ABCD3, ECI2, ACAT1, AMACR, LONP2, NOS2, PEX6, MLYCD, PEX16, PEX11B, PEX3, SLC22A5, PEX13, HAO2, IDI2, IDH2, ACAA1, ACBD5, ATAD1, PXMP4, ECH1, DNAJC10, FIS1, ACOX3, ACOT4, TMEM135, XDH, ISOC1, PEX11A, SLC25A17, PRDX1, SCP2, PEX1, PXMP2, PIPOX, GSTK1, IDH1, HAO1, MVK, BAAT, HMGCLL1, HMGCL, ACSL3, CROT, POMC, MTARC2, ACSF3, ACOT8, SOD2, IDE, PRDX5, PEX10, ABCD2, ACSL1, PEX26, CRAT, FAR2, MPV17L, MPV17L2, CAT, ACOX2, ACAD11, PAOX, PHYH, ADH1A, TRIM37, PEX19, DAO, AGXT, LDHA, PTGR3, PEX12, SOD1, FNDC5, HSD17B4, ACSL6, ACSL5, PEX14, ALDH3A2, AGPS, PMVK, NUDT12, PEX11G, HACL1, ABCD4, IDI1, SLC27A2, ACSL4, ACOT2, ACOT1, PEX5L, NUDT19, PEX7, PEX2, PEX5, DECR2, EHHADH, MPV17
